Paper: PMC11254314
Source: Rummagene, which extracts columns of genes from supplementary tables. Genes are given as human symbols even where the study used another organism, and not in the table's order.

Column: rbae079_supplementary_data.docx-0-Official_gene_symbol
Genes (46): HYOU1, PSPC1, PMF1, CP, PPL, RARRES2, RRS1, GPD1, SELENBP1, FAH, NDRG1, NOLC1, ACSF2, ADCK1, NDC1, DNAJB11, DDX21, CSF1, CALU, DNAJC3, RRM2, STARD5, TRIP13, RRP12, MMUT, PDIA4, LRRC8C, CTH, ERO1A, CRELD2, COXFA4L2, EXOSC6, LBH, EGLN1, SLC2A1, UBE2C, GNPNAT1, MAT2A, ERO1B, NQO2, CCDC86, GEMIN4, MKI67, BYSL, ACOT2, MCM4
